Source: Rummagene, which extracts columns of genes from supplementary tables. Genes are given as human symbols even where the study used another organism, and not in the table's order.

Genes (90): SIX2, ZFHX4, HOXD8, HOXC12, NKX2-3, PITX2, BARX1, LHX4, DLX3, EVX1, HOXD3, HOXA5, HOXA13, HOXB8, RAX, LBX2, PHOX2A, EN2, HOXB9, NKX6-1, HOXB4, ONECUT2, GBX2, HOXD11, HOXB6, POU3F1, MSX1, LHX6, VAX2, POU4F1, ISL2, BARHL1, HOXA9, OTP, MSX2, PAX7, EMX1, MEIS1, PAX6, VSX1, IRX4, HOXC9, HOXD10, SIX1, TLX1, HOXB3, HOXC5, SHOX2, HOXB2, PROX1, HOXD12, HLX, HOXC11, HOXD9, DLX2, EMX2, LHX2, POU3F2, DLX5, SATB2, VAX1, GSC, MNX1, DRGX, GSX2, NKX3-2, UNCX, PDX1, HOXA7, HOXC6, OTX1, ALX3, IRX5, ARX, PITX1, LMX1B, HOXD13, DLX1, EVX2, HOXB13, MEIS2, NKX2-5, HMX2, MKX, POU3F3, SIX3, HOXB5, HMX3, BARHL2, POU2F2
Column: srep37393-s5.xlsx-Homeobox-Unnamed_43
Caption: Supplementary Table 6

Genes (56): HLX, NKX3-2, MSX1, SHOX2, POU4F1, PITX1, PROX1, PDX1, BARX2, MEIS2, DLX6, HOXC6, HOXB2, GSC, BARX1, TLX2, MEIS1, HOXC8, VENTX, NKX2-1, TLX3, GBX2, HOXB6, SIX1, HOXB8, NKX2-2, PHOX2A, PITX2, ZFHX4, SIX2, POU2F2, HOXC11, TLX1, DLX3, HOXD12, LBX2, HOXB3, HOXA9, ONECUT2, OTX1, VSX2, EVX1, HOXB9, MSX2, HOXD1, IRX5, DLX5, DLX4, HOXD13, HOXA3, NKX2-3, POU3F3, EVX2, EN2, MNX1, HOXB13
Column: srep37393-s5.xlsx-Homeobox-Unnamed_45; srep37393-s5.xlsx-Homeobox-Unnamed_46
Caption: Supplementary Table 6

Genes (81): MKX, EN1, HOXD11, HOXC11, PITX2, LBX1, LMX1B, GSC, VAX1, HOXA9, MEIS1, HOXD13, VAX2, HOXB2, DRGX, DLX2, BARX1, HOXC8, MSX1, DLX3, DLX4, ZFHX4, LBX2, HOXA7, CDX2, HOXA5, NKX3-2, HOXD1, VENTX, PITX1, LHX6, HNF1B, NKX2-2, POU3F1, EVX1, POU4F1, BARX2, PDX1, HOXA11, HOXA3, NKX2-1, ALX1, SATB2, DLX5, OTX1, MSX2, PROX1, NKX2-4, HOXB6, HOXC9, HOXC10, LHX4, MEIS2, HOXA13, DLX6, NKX2-8, HOXD3, HOXD9, SIX2, LHX2, HLX, ARX, EMX2, NOTO, POU2F2, LHX1, MEIS3, HOXD10, EN2, TLX1, PAX6, HOXC6, GBX2, LHX5, PAX7, MNX1, HOXB5, HOXA6, IRX5, NKX2-5, LHX9
Column: srep37393-s5.xlsx-Homeobox-Unnamed_51
Caption: Supplementary Table 6

Genes (79): DRGX, EN1, LHX4, POU4F1, HOXC10, HOXC8, HOXB2, SIX2, PITX2, ALX1, DLX2, NOTO, LBX1, HOXA9, HOXB5, MEIS3, HOXD1, EVX1, GSC, VAX2, NKX2-2, TLX1, CDX2, LHX2, POU2F2, LHX6, DLX4, HOXD9, HOXA13, MSX2, HLX, SATB2, NKX2-1, PROX1, NKX2-8, HOXC9, BARX2, ZFHX4, HOXA5, HOXD3, ARX, MKX, LBX2, VENTX, EN2, HOXD13, LMX1B, EMX2, MNX1, MEIS2, HOXA6, GBX2, PITX1, HOXD11, HOXA7, PAX7, HOXC6, LHX9, DLX3, MSX1, BARX1, NKX3-2, NKX2-4, HOXC11, DLX5, HOXB6, VAX1, IRX5, POU3F1, MEIS1, PAX6, HOXD10, HOXA3, NKX2-5, HOXA11, PDX1, LHX5, DLX6, OTX1
Column: srep37393-s5.xlsx-Homeobox-Unnamed_52
Caption: Supplementary Table 6

Genes (32): DLX5, DLX6, ONECUT2, HOXB9, MNX1, VAX2, OTX1, VENTX, BARX2, CDX2, MEIS3, PITX1, DLX3, MSX1, NKX6-1, SIX2, HOXD3, LBX2, HOXB13, MEIS2, POU4F1, HMX2, PITX2, LHX6, DLX4, HOXD8, HOXD10, HOXA11, HOXB8, GSC, MSX2, EN2
Column: srep37393-s5.xlsx-Homeobox-Unnamed_54; srep37393-s5.xlsx-Homeobox-Unnamed_55
Caption: Supplementary Table 6

Genes (136): HOXA13, PDX1, FOXF1, OTP, HOXC5, LHX6, MSX1, GBX1, LBX2, MNX1, FEZF1, EBF4, MLXIPL, EN1, DMRT3, HOXB9, TCF21, SOX14, VSX1, SP6, TBX2, BARX1, SOX17, POU3F2, TFAP2A, ARID3A, EGR2, HAND1, HOXC8, LHX5, ARID3C, BARHL1, POU2F2, TBX4, NKX2-1, OVOL1, TBX18, PITX1, ZNF536, SOX9, ZFHX4, ASCL1, ONECUT2, FOXD2, ZNF511, OLIG3, GATA5, HOXC11, PRDM12, POU4F1, INSM2, ONECUT1, KLF14, TBX15, FOXP2, EN2, ATF3, EBF1, NKX6-1, ERG, ESR1, EBF2, HOXB4, CBX2, DMRT2, HOXB6, NR2E1, FEZF2, EBF3, FIGLA, HMX2, TBR1, TOX2, CDKN2A, INSM1, RAX, HES5, CBX8, CDX2, TAL1, VAX2, SOX6, HES4, ATOH1, NR2F1, NR5A1, FOXL2, BHLHE22, HOXC9, PROX1, NEUROG2, LMX1B, PCGF1, TBX1, GBX2, TBX20, GATA3, GSC, NEUROD2, VPS25, GATA6, FOXH1, OTX1, LHX4, FLI1, SIM2, CBX4, HOXC10, TFAP2C, HES2, ARX, PRDM16, VAX1, SALL1, CASZ1, IRF4, HOXC6, FAM120B, HOXB3, SCRT2, PRDM13, PRDM6, HAND2, RORB, FOXB1, SCRT1, HOXB5, LHX1, NR5A2, FOXI3, ZFP64, CHD5, LHX2, DMRT1, FOXD3, TP73
Column: srep37393-s5.xlsx-Transcriptional_regulation-UP
Caption: Supplementary Table 6

Genes (133): EBF1, SOX17, CBX4, HOXB4, RAX, TCF21, HES4, PRDM16, LHX6, EN2, MSX1, RORB, DMRT1, OTX1, VPS25, TBX15, ZFHX4, OLIG3, GATA6, CBX8, PRDM12, SALL1, NKX2-1, OVOL1, PRDM6, ATOH1, FEZF1, ZFP64, HOXC6, CHD5, BARX1, CBX2, ARX, INSM1, TBX4, INSM2, NR5A1, OTP, LBX2, HMX2, SP6, ZNF511, PROX1, PCGF1, BARHL1, HOXC8, NR2F1, HOXB9, EGR2, LHX5, LHX2, HOXC10, HAND2, POU4F1, FOXP2, CASZ1, POU2F2, ESR1, PDX1, SOX9, TOX2, FOXL2, HES2, CDKN2A, VAX1, HOXC9, FOXF1, NEUROG2, FOXD3, HAND1, HES5, HOXA13, TP73, TBR1, FOXD2, DMRT2, FAM120B, LHX4, FOXH1, TBX2, EN1, SOX14, HOXC11, EBF4, ERG, VAX2, FEZF2, SOX6, SIM2, MNX1, MLXIPL, HOXB5, NR5A2, DMRT3, HOXB3, EBF2, TBX1, IRF4, NEUROD2, ATF3, ONECUT2, CDX2, TFAP2C, PITX1, BHLHE22, FIGLA, TBX20, TFAP2A, PRDM13, ARID3A, POU3F2, ARID3C, NKX6-1, GBX1, FOXI3, VSX1, GBX2, TBX18, HOXB6, FLI1, FOXB1, TAL1, NR2E1, ASCL1, EBF3, GATA5, ONECUT1, GSC, SCRT2, HOXC5, GATA3, LMX1B, ZNF536
Column: srep37393-s5.xlsx-Transcriptional_regulation-Unnamed_1
Caption: Supplementary Table 6

Genes (101): NPAS1, NR1H2, TBX18, CASZ1, SALL1, PRDM13, SATB2, FOXC1, NR2F2, EBF1, TBX3, ERG, FOXF1, MAFB, TBX2, INSM1, TAL1, TCF21, OTX1, HOXD8, GATA5, LHX6, FOXL1, HOXC9, NR2F1, EGR2, HOXB2, RORB, SOX18, HAND2, PAX3, EBF3, SNAPC2, PAX5, DMRT3, TCEA2, NR5A2, RAX, GSX2, EN1, HOXD3, SP6, GATA6, WT1, TBX20, FOXQ1, HSF4, GATA2, POU2F2, IRF4, TP73, POU4F1, HOXB8, PITX1, SOX17, ONECUT2, FOXI3, HOXB3, CBX4, GATA3, PRDM6, HOXC6, HOXB5, HOXD9, TBX1, HOXD1, FAM120B, HLX, EBF4, BCL11B, EBF2, BARX2, HOXC5, FOXC2, LEF1, MSX1, SOX6, MAFA, TBX15, BARX1, MLXIPL, EGR4, HOXC8, PRDM16, FOXF2, TWIST1, ZNF511, OVOL2, EOMES, MSC, TFAP2C, FLI1, ZFHX4, CBX2, VAX2, MECOM, CDKN2A, HES4, NKX2-3, HMX2, HOXC11
Column: srep37393-s5.xlsx-Transcriptional_regulation-Unnamed_3; srep37393-s5.xlsx-Transcriptional_regulation-Unnamed_4
Caption: Supplementary Table 6

Genes (190): HOXC10, BAHD1, CBX4, SNAPC2, OLIG3, CDX2, RAX, SIM2, EGR4, HLX, PROX1, FEZF2, NKX6-1, VGLL2, ZNF511, HOXD3, POU2F2, HOXC11, MECOM, FIGLA, GATA4, ARX, PRDM12, EBF4, GBX2, MSX2, GATA3, NR2F1, ZFHX4, LBX2, BARHL2, NEUROG2, TFAP2C, HOXC8, LEF1, TBX20, SP5, GATA2, ZNF512B, NKX2-1, OVOL1, PRDM16, HAND2, PAX7, GBX1, EN2, VAX2, TP73, OTX1, FOXL1, FOXH1, HOXA6, PRDM6, BARX2, FOXF2, EN1, HMX2, HOXD9, CBX2, WT1, TAL1, LHX2, PAX2, GATA5, TCEA2, ONECUT3, ATF3, POU3F2, HNF4G, VPS25, BARX1, HOXA7, FOXQ1, NEUROG3, NR2E1, HOXB3, NHLH2, ESR1, SOX17, NEUROD2, TBX18, HOXB6, FOXD3, FOXB1, ONECUT1, HES4, HOXA9, CDKN2A, MSC, SOX14, FOXG1, FOXP2, NOTO, PRDM13, MSX1, ONECUT2, PITX1, HAND1, CBX8, CASZ1, PDX1, EGR2, TBX15, ZFP64, HOXA11, LHX6, SCRT2, TWIST1, HOXC9, EOMES, ALX4, TFAP2A, LMX1B, VAX1, HES2, HOXB9, POU4F1, OLIG2, PCGF1, KLF14, FLI1, BARHL1, SIM1, VSX1, HOXD10, HMX3, HOXA3, SOX6, HSF4, SP6, DMRT3, NR5A1, OLIG1, OVOL2, NPAS3, SCRT1, EBF2, FOXB2, HOXA5, LHX5, NR2F2, HOXD12, DMRT1, LHX4, BHLHE22, NPAS1, POU3F1, HOXB13, FEV, ARID3A, INSM1, RORB, NR5A2, ERG, MNX1, DMRT2, MLXIPL, EBF1, HNF1B, FOXE1, PAX3, SOX2, HOXB5, PAX9, NKX2-3, FOXA1, HOXC12, TBR1, PAX5, POU3F3, FEZF1, HOXD8, NEUROD1, SOX18, OTP, FOXD2, BMI1, FAM120B, EBF3, TBX1, HOXD13, ZNF653, CHD5, LHX1, TBX3, FOXI3, HOXB2, TCF21, ASCL1, INSM2
Column: srep37393-s5.xlsx-Transcriptional_regulation-Unnamed_6
Caption: Supplementary Table 6

Genes (186): BMI1, TFAP2C, HOXA5, NEUROG3, EN1, SIM1, TBX1, BARHL1, LEF1, NEUROG2, OVOL1, RORB, PITX1, HOXA9, TCEA2, PRDM12, EBF4, OVOL2, ONECUT3, NR5A1, HOXC11, TCF21, TP73, ONECUT1, BARX2, OLIG3, GATA3, VPS25, EGR2, MNX1, FOXA1, EN2, POU3F1, SOX17, DMRT3, FOXL1, EBF1, VSX1, GBX2, OLIG2, CHD5, PRDM13, EBF3, LHX6, FOXD3, ONECUT2, HOXC12, HMX2, INSM2, HOXB9, HOXA7, SP5, DMRT1, BARHL2, ZNF653, LHX2, CBX4, PAX9, LHX4, HMX3, SIM2, OTP, FLI1, CASZ1, HAND1, FOXI3, HOXC8, NR2F2, MLXIPL, POU3F2, ARID3A, NKX2-3, ZFP64, EGR4, FOXQ1, HNF4G, ESR1, NEUROD1, HES4, PAX2, SOX6, NKX2-1, GATA2, FOXG1, HOXB5, HOXD9, FEV, DMRT2, LMX1B, BARX1, ERG, CDX2, FOXD2, NEUROD2, SP6, FOXH1, PAX5, CBX2, CBX8, HOXA6, FEZF2, LHX5, PCGF1, ALX4, SOX14, NPAS3, SOX2, HES2, ASCL1, VAX1, HOXB3, WT1, EBF2, FIGLA, SCRT2, SNAPC2, TWIST1, TBX18, OTX1, TBX20, POU4F1, FOXB2, MSX1, SOX18, PAX3, HOXD3, TAL1, ARX, TBX15, PROX1, OLIG1, POU3F3, LBX2, BHLHE22, FOXB1, FAM120B, HOXB13, EOMES, ZNF512B, RAX, GBX1, BAHD1, VAX2, PRDM6, HOXB2, HLX, HOXD10, TFAP2A, TBX3, NHLH2, HOXD8, HOXC9, GATA5, MECOM, PRDM16, NR5A2, HAND2, NR2F1, POU2F2, CDKN2A, VGLL2, HOXA11, GATA4, HSF4, FOXE1, FEZF1, NR2E1, MSC, HOXA3, ZNF511, HOXB6, HOXC10, FOXP2, HOXD13, PDX1, FOXF2, NKX6-1, MSX2, NOTO, NPAS1, TBR1, INSM1, HOXD12, ATF3, PAX7, ZFHX4
Column: srep37393-s5.xlsx-Transcriptional_regulation-Unnamed_7
Caption: Supplementary Table 6

Genes (58): SNAPC2, TP73, LBX2, HOXA11, SOX2, WT1, HOXD8, OVOL2, HOXD9, GATA2, MNX1, CBX2, NPAS1, LHX2, ERG, CASZ1, FOXB2, TFAP2A, HAND2, SOX9, FOXA1, TCF21, NR5A2, VSX1, BCL11B, PITX1, LHX6, NR2F2, NR2F1, SALL1, EN2, TCEA2, OTX1, GATA5, HES2, FOXL2, ESR1, BARX2, FOXH1, FOXE1, EBF2, FLI1, CBX4, FOXF1, HOXD3, TAL1, CBX8, CDKN2A, SOX21, TWIST1, TBX3, SOX18, PAX9, GATA6, OVOL1, EBF1, TBX2, MSX1
Column: srep37393-s5.xlsx-Transcriptional_regulation-Unnamed_9; srep37393-s5.xlsx-Transcriptional_regulation-Unnamed_10
Caption: Supplementary Table 6

Genes (176): BMI1, ZNF512B, HES4, ZFHX4, ESR1, ONECUT1, TBX4, FEV, SALL1, NR2F1, ZFP64, TAL1, HAND1, HOXB9, TOX2, HOXB5, HOXB3, NHLH2, PAX5, CHD5, NKX2-3, IRF4, NPAS3, NR5A2, HOXB13, FOXC2, MNX1, NR1H2, HAND2, SOX17, ONECUT2, PRDM12, DMRT1, FLI1, SOX21, LBX1, SOX2, WT1, SP5, GATA5, EN2, HOXC12, MSX2, PITX1, LHX1, EN1, LHX5, POU3F2, HOXA9, VAX1, PAX3, HES5, HLX, HOXB8, SP6, HNF1B, TBX15, HSF4, MSX1, MAFA, GATA2, RAX, HNF4G, SOX14, NEUROG2, ERG, EBF4, BCL11B, ZNF511, TP73, CBX8, LHX4, BARX2, ATOH1, PRDM13, HOXD9, FOXG1, HOXA11, HMX2, MLXIPL, TBX3, ONECUT3, RFX4, OLIG2, VAX2, UNCX, FOXP2, TFAP2C, CASZ1, ASCL1, FOXA1, ARID3C, HOXD3, HOXC6, FAM120B, GATA4, PROX1, HOXC10, CBX2, EBF1, HES2, PAX7, OTP, ZNF536, TCF21, CBX4, TBR1, SATB2, ZNF653, SOX9, FOXF1, BARHL2, OTX1, PCGF1, HOXB4, TBXT, NR2E1, BARX1, FOXC1, BAHD1, POU3F3, FOXF2, CDX2, TBX2, MSC, GBX2, POU2F2, TBX1, GSX1, TBX18, ARID3A, VSX2, HOXA5, CDKN2A, HOXD1, FOXL2, FOXH1, NKX2-1, FOXD3, HOXA3, DMRT3, PAX9, TWIST1, SOX6, HOXC5, HOXC11, HOXD8, OLIG1, POU4F1, HOXD12, FOXQ1, PHOX2A, HOXB6, NR5A1, RORB, PDX1, LEF1, LBX2, PAX2, HOXC9, EGR4, TCEA2, NKX6-1, SCRT1, PRDM6, FOXI3, SOX18, TFAP2A, TBX20, OVOL2, FEZF1, GSC, FOXD2, NOTO, MAFB, SIM2
Column: srep37393-s5.xlsx-Transcriptional_regulation-Unnamed_12
Caption: Supplementary Table 6

Genes (173): SOX18, MLXIPL, TWIST1, ERG, UNCX, BARHL2, HOXD3, CBX8, PHOX2A, NR5A1, GSC, ONECUT3, TBR1, PROX1, HOXB6, FOXI3, OVOL2, HSF4, SALL1, FOXD2, FOXA1, TBX18, FAM120B, TBX3, BAHD1, FOXC2, MSX2, HES2, TFAP2A, TBX4, LBX1, FOXQ1, FOXC1, GSX1, NHLH2, DMRT3, DMRT1, ARID3A, TBX2, CDX2, TCF21, HOXC12, ZNF536, FOXF1, HOXC5, POU3F2, HOXB13, EBF1, TAL1, BARX2, NKX2-3, RFX4, FOXF2, HOXC10, ZNF512B, OLIG1, SOX21, HOXD9, NOTO, PAX9, FOXL2, CHD5, HOXC11, SATB2, PAX5, HNF4G, HES4, NR2E1, ZNF653, VAX1, ZNF511, CBX2, SIM2, PRDM6, MNX1, TP73, OTX1, TBXT, EN2, ONECUT1, RAX, MSC, HOXD8, FOXP2, HOXD12, EGR4, OLIG2, SOX17, HOXB9, VSX2, GATA2, WT1, NR1H2, SP5, NKX6-1, VAX2, FEV, HOXA11, MSX1, ZFP64, ARID3C, FOXG1, PCGF1, GATA4, TFAP2C, OTP, SOX2, HLX, BCL11B, TBX1, PAX2, ESR1, ZFHX4, NR5A2, IRF4, SOX14, ASCL1, HOXB3, PRDM13, NR2F1, NKX2-1, HAND2, HAND1, POU4F1, LHX4, MAFA, BARX1, CBX4, LEF1, HOXC6, SOX9, HMX2, HOXB8, FOXH1, FEZF1, HES5, GATA5, TCEA2, MAFB, BMI1, EBF4, LBX2, CASZ1, PITX1, FLI1, HOXA3, HOXB5, TBX20, TBX15, LHX5, HOXD1, NEUROG2, HOXA9, PAX3, NPAS3, PAX7, SP6, HOXC9, ATOH1, HOXA5, RORB, SOX6, EN1, POU2F2, ONECUT2, GBX2, POU3F3, PDX1, HOXB4, FOXD3, PRDM12, TOX2, CDKN2A
Column: srep37393-s5.xlsx-Transcriptional_regulation-Unnamed_13
Caption: Supplementary Table 6

Genes (111): VAX1, PRDM16, NR5A1, FOXC2, BARX1, TBX3, HOXD12, HOXC12, HOXC11, FOXL1, ZNF511, HOXD9, HOXD11, TFAP2A, BCL11B, CBX4, SATB2, HOXA13, HOXC10, HOXA6, HOXC6, HOXA7, VPS25, PRDM12, CHD5, GATA5, TBX15, ARID3C, FOXL2, EN2, CDX2, TCF21, MECOM, HOXA9, PCGF1, HOXB5, HOXC8, FOXF2, ZNF536, PRDM6, NR2F1, EN1, EBF2, LMX1B, HOXD13, EGR4, GSC, HOXB13, PHOX2A, BARHL2, TBX1, LHX8, NPAS3, NKX2-3, TBR1, DMRT3, NEUROG2, ONECUT2, GBX2, HOXD8, FOXB1, LEF1, GATA3, ZFP64, TBX4, MSC, HOXB9, HAND2, CBX8, FOXF1, ONECUT1, SOX21, CDKN2A, HOXB6, HES2, EBF1, HOXB8, TAL1, LHX1, LHX2, HOXD10, VAX2, FOXH1, HOXA11, ARID3A, ALX4, FOXD2, NR2F2, CASZ1, NKX6-1, RORB, POU3F3, FOXP2, CBX2, DMRT2, MLXIPL, FOXE1, TP73, PAX2, HES4, OTP, HOXC9, SOX14, TWIST1, FEZF1, ATOH1, OTX1, GATA6, POU4F1, SOX17, ERG
Column: srep37393-s5.xlsx-Transcriptional_regulation-Unnamed_15
Caption: Supplementary Table 6

Genes (110): HOXB9, VAX1, FOXL1, TWIST1, LMX1B, HOXD9, OTP, FEZF1, HOXC10, ZFP64, MSC, TBX1, GBX2, HOXA11, PHOX2A, ONECUT2, LHX2, LEF1, HOXD13, GATA3, HOXC8, ARID3C, GSC, GATA5, CBX8, BCL11B, LHX8, HOXD8, PRDM12, PRDM6, POU4F1, MLXIPL, HES2, ALX4, BARX1, CDX2, RORB, SOX21, HOXA9, SATB2, NR2F2, FOXB1, DMRT2, MECOM, NEUROG2, NR2F1, NR5A1, HOXA6, EBF1, EBF2, HOXB8, SOX14, OTX1, FOXD2, TBX4, HOXD11, NKX6-1, PCGF1, PRDM16, FOXF2, HOXC6, POU3F3, FOXL2, ONECUT1, TP73, ZNF536, FOXC2, FOXE1, HOXC12, CBX4, VAX2, HAND2, HOXB6, SOX17, FOXP2, ARID3A, ZNF511, ATOH1, HOXB5, HOXA7, FOXH1, CDKN2A, CHD5, HOXD10, HOXA13, GATA6, BARHL2, HOXB13, TBX15, HOXC9, HES4, NPAS3, PAX2, EGR4, TFAP2A, NKX2-3, HOXC11, CBX2, CASZ1, TBX3, DMRT3, FOXF1, HOXD12, VPS25, EN1, TBR1, TCF21, EN2, TAL1, ERG
Column: srep37393-s5.xlsx-Transcriptional_regulation-Unnamed_16
Caption: Supplementary Table 6

Genes (125): FOXQ1, PRDM6, HOXC11, HOXD10, HOXD8, TFAP2C, SIM2, HOXD9, PRDM16, GATA6, FOXI3, FOXB1, MSX2, ZFHX4, HES4, HOXC8, ARX, SNAPC2, EBF2, SOX21, BHLHE23, ALX3, GSC, CBX2, FOXF2, HOXC9, SOX9, SP6, MSX1, LHX2, SALL1, HMX2, NEUROG3, HES5, POU3F3, HOXD1, GATA3, MSC, FOXL1, NR2F1, TBX3, HOXD12, HOXB8, HAND2, NPAS3, BCL11B, HOXB6, DMRT3, HOXB9, FOXC2, HOXD3, EBF3, TBX1, MNX1, TWIST1, FOXH1, SATB2, ASCL1, GATA2, CDKN2A, MAFB, NR5A1, IRF4, HOXB2, PAX5, PCGF1, PAX3, BMI1, INSM1, FOXG1, SKOR1, HOXB5, LEF1, TCF21, BHLHE22, SP5, TBX18, NR2F2, CHD5, HOXC5, PAX6, OVOL2, RORB, HOXB3, FLT3LG, NR5A2, HOXC6, EGR4, FOXC1, EN1, HOXB4, TOX2, EBF1, VAX2, TCEA2, FOXF1, TBX15, EOMES, RFX4, TBX2, LHX6, HOXA13, POU2F2, ERG, SOX18, BARX2, GATA4, TAL1, NPAS1, RAX, EN2, ATF3, POU4F1, SOX17, PAX9, HOXC10, EBF4, HOXA11, CBX4, LBX2, PROX1, HOXC12, HLX, HSF4, TBXT
Column: srep37393-s5.xlsx-Transcriptional_regulation-Unnamed_18
Caption: Supplementary Table 6

Genes (124): HOXB4, HOXB3, HOXB8, CBX4, POU2F2, HOXD10, BCL11B, PRDM6, NEUROG3, SNAPC2, EOMES, SALL1, NR5A2, HLX, HES5, CHD5, EN2, TBXT, EGR4, NR2F1, TAL1, PRDM16, PCGF1, MSC, FOXL1, EBF1, MSX2, MSX1, FOXQ1, PAX6, POU3F3, HOXC9, EBF3, HOXD3, IRF4, RORB, BHLHE23, GATA3, ERG, GSC, TBX18, TWIST1, LHX2, TBX3, HOXC12, LHX6, RFX4, TCF21, HAND2, HMX2, GATA6, LEF1, HOXB6, CBX2, FOXC1, HES4, DMRT3, FOXH1, ATF3, CDKN2A, SKOR1, PAX3, TBX15, INSM1, ASCL1, HOXD8, ARX, FOXF1, MAFB, BARX2, TOX2, FOXC2, NR5A1, HOXC11, FOXI3, NR2F2, BMI1, FOXF2, HOXC6, TBX2, NPAS3, TFAP2C, RAX, SOX18, BHLHE22, HOXC8, TBX1, FOXB1, TCEA2, HOXC5, HOXB5, HOXA13, SOX21, SP6, GATA2, HOXD9, EBF2, ALX3, HOXB2, POU4F1, HSF4, HOXB9, SP5, MNX1, PAX5, VAX2, PAX9, SATB2, FOXG1, SIM2, SOX17, ZFHX4, EBF4, SOX9, HOXC10, PROX1, HOXD12, HOXD1, OVOL2, GATA4, HOXA11, LBX2, NPAS1, EN1
Column: srep37393-s5.xlsx-Transcriptional_regulation-Unnamed_19
Caption: Supplementary Table 6

Genes (233): ZFP64, GATA6, HOXD1, ERG, ONECUT2, SOX14, FOXH1, ARX, HOXB13, PRDM13, FIGLA, NKX2-1, LHX5, POU3F3, MSX2, INSM2, BARHL2, VAX2, VPS25, HAND1, GATA2, SP5, HNF1B, HOXA5, NR2F1, LEF1, FOXA1, PAX3, HAND2, ZNF512B, FLI1, NPAS3, SP6, POU3F1, BCL11B, NEUROG2, TBXT, ALX3, OLIG2, TBX3, GSX1, HES5, GBX2, ATOH1, ARID3C, RORB, SOX9, HOXA3, HOXC9, SOX21, HSF4, NKX2-3, FAM120B, TCF21, FOXL2, HOXC10, LBX2, NKX6-1, BARHL1, PRDM14, TAL1, NHLH2, HOXD9, LHX8, FEZF2, EBF3, SOX6, WT1, ZNF511, DMRT1, EBF1, SNAPC2, SOX2, OVOL2, HOXC8, PAX7, BARX2, NEUROD1, FEZF1, GSX2, HOXD3, SCRT1, LHX1, FOXI3, POU4F1, PHOX2A, TFAP2A, GATA5, POU3F2, TOX2, TCEA2, HOXC12, HES4, BAHD1, FOXC1, ZNF653, HES3, EN2, EGR4, HOXA11, ONECUT1, MSC, GSC, BHLHE22, HMX2, HOXB6, HOXB5, KLF14, FOXC2, NR2E1, PITX1, EGR2, TBX20, CBX4, ESR1, FOXB1, OLIG1, PAX2, VSX2, EOMES, ASCL1, EBF4, HOXA6, HOXD12, BHLHE23, TBR1, HOXD11, PRDM6, CASZ1, ZFHX4, CDX2, GBX1, LBX1, RFX4, HOXD10, TBX18, LHX4, HLX, HOXB8, EBF2, HOXA9, OTX1, GATA3, NR2F2, HOXC11, PAX5, HOXC5, CBX8, NEUROG3, SIM2, PRDM12, GATA4, OLIG3, SIM1, MAFA, SCRT2, SOX18, ONECUT3, PCGF1, OVOL1, DMRT3, PROX1, TWIST1, FOXD3, TP73, HOXB4, CHD5, TFAP2C, HNF4G, ATF3, SOX17, VAX1, PAX6, NEUROD2, HES2, HMX3, DMRT2, SATB2, EN1, UNCX, PRDM16, MSX1, MNX1, TBX1, HOXA7, TBX4, PAX9, PDX1, HOXB9, NPAS1, NOTO, VSX1, TBX2, NR1H2, HOXB3, BARX1, LHX2, LMX1B, FEV, MECOM, FOXE1, HOXA13, POU2F2, NR5A1, OTP, TBX15, FOXQ1, IRF4, FOXL1, BMI1, NR5A2, FOXF1, HOXD8, RAX, FOXB2, ALX4, VGLL2, FOXD2, MLXIPL, CBX2, FOXF2, HOXD13, LHX6, FOXP2, ZNF536, INSM1, MAFB, ARID3A, SALL1, HOXB2, HOXC6, CDKN2A, FOXG1
Column: srep37393-s5.xlsx-Transcriptional_regulation-Unnamed_21
Caption: Supplementary Table 6

Genes (229): HOXC10, EOMES, OTX1, CBX8, SALL1, PAX2, HOXB2, IRF4, OVOL1, NR5A1, EBF2, ALX4, PRDM13, PAX3, FOXB1, ZFHX4, PRDM16, GATA3, TBX15, SNAPC2, CDKN2A, HOXA6, GATA2, HOXA3, GATA6, NR5A2, FOXL2, TBX1, SCRT2, SOX2, HOXA7, FOXC2, NKX2-3, GSX2, FOXA1, HES2, TWIST1, PDX1, HOXA9, PRDM12, ERG, MNX1, ZNF653, BARHL1, NOTO, VPS25, NPAS3, ZFP64, HOXC5, EN1, MSX2, BMI1, ASCL1, ARID3C, ZNF536, ONECUT1, NKX6-1, CBX4, TBR1, HOXB4, FOXB2, HMX2, BCL11B, ARID3A, OLIG2, OTP, BARX2, CBX2, FLI1, FOXL1, PITX1, PCGF1, DMRT2, LHX6, LHX4, GATA5, CASZ1, PRDM14, HAND1, HOXB9, TBX20, SOX21, SOX17, BARX1, SIM2, NPAS1, NR2F2, FEZF1, EGR2, NEUROG3, POU3F3, HOXB13, ARX, HOXD8, FOXF2, SP5, POU3F2, POU3F1, ZNF512B, HES5, GSC, TBX2, HOXC9, HOXD1, FOXI3, FEV, ONECUT3, NR2F1, NKX2-1, VAX2, TAL1, PAX7, FOXD3, FOXE1, FOXD2, HOXC12, SP6, MAFA, ALX3, VAX1, POU4F1, LHX8, FIGLA, MAFB, PAX5, MLXIPL, SOX9, TP73, MECOM, PROX1, TBX4, FOXF1, SATB2, HOXD11, HOXD10, INSM2, GSX1, UNCX, OVOL2, SOX6, NHLH2, HOXA11, LHX2, HOXC8, TBX18, HOXD3, FOXH1, EBF1, ONECUT2, ATF3, PHOX2A, EGR4, EN2, FEZF2, NEUROD2, HOXC11, PRDM6, BAHD1, OLIG1, INSM1, VGLL2, SOX18, RORB, CDX2, NR1H2, HOXD13, FOXP2, FAM120B, TCF21, HMX3, TBXT, TBX3, HOXC6, ATOH1, BARHL2, TFAP2A, NR2E1, FOXQ1, MSC, NEUROG2, GBX2, GATA4, BHLHE23, LBX2, WT1, RAX, HES4, EBF3, RFX4, HNF4G, FOXC1, GBX1, BHLHE22, HOXA5, ESR1, HOXA13, PAX9, NEUROD1, TCEA2, HAND2, LBX1, LMX1B, DMRT1, VSX2, HOXD9, HOXB8, CHD5, ZNF511, VSX1, HOXD12, EBF4, HLX, HES3, TOX2, POU2F2, PAX6, HOXB3, HOXB5, TFAP2C, LEF1, SOX14, OLIG3, FOXG1, SIM1, LHX5, HOXB6, MSX1, DMRT3, HSF4
Column: srep37393-s5.xlsx-Transcriptional_regulation-Unnamed_22
Caption: Supplementary Table 6

Genes (191): HES5, NEUROD2, EN2, MECOM, HOXC9, HOXB8, GATA6, HOXD13, GATA4, LHX8, PHOX2A, NR1H2, ZNF653, FEZF2, ARX, MAFB, ESR1, DMRT1, NPAS3, HNF1B, HES3, HOXA6, HOXD8, PRDM12, FAM120B, MSX1, BHLHE22, LHX6, PITX1, FOXB1, POU3F2, SCRT1, OLIG2, ATF3, TBX4, GATA3, LHX2, HOXD12, TAL1, OTX1, SIM1, SOX9, MSX2, HOXC8, TBX15, VPS25, VSX2, BCL11B, HLX, NKX2-1, OVOL2, HMX3, LHX1, NR2F1, BARX2, MSC, EBF3, SCRT2, HOXB5, NKX6-1, OVOL1, PAX5, FOXD3, SOX18, SIM2, WT1, FOXF1, GSC, HSF4, VSX1, RAX, HOXC11, PROX1, TCF21, HOXB2, HOXD3, PRDM14, FIGLA, FOXF2, CBX2, FOXL1, EN1, ERG, EBF2, MLXIPL, EBF1, TFAP2A, CBX4, GATA2, HOXD10, INSM1, MNX1, EOMES, CHD5, HOXA5, POU3F1, OTP, NR5A1, INSM2, FEZF1, SNAPC2, PAX9, RORB, HOXB9, POU2F2, BARHL1, LBX2, PDX1, TWIST1, OLIG3, TBXT, ARID3C, LEF1, HMX2, BHLHE23, NR5A2, HOXA11, FOXD2, BARHL2, VGLL2, GATA5, NR2E1, NEUROG3, NPAS1, PRDM16, EGR4, NEUROG2, EGR2, HOXB13, FOXB2, ZFP64, HES2, ZNF536, UNCX, IRF4, POU4F1, TP73, HOXC12, FOXL2, NR2F2, HOXA13, DMRT2, TBX18, EBF4, BARX1, SOX21, GBX2, VAX2, GSX2, NKX2-3, CASZ1, HOXA3, PCGF1, TBX20, FOXH1, SATB2, FLI1, HOXB6, TFAP2C, ZNF512B, FOXG1, ONECUT2, ZNF511, TBX3, CBX8, PRDM13, GBX1, ONECUT3, ASCL1, SP5, RFX4, HOXD11, HES4, FOXQ1, SALL1, HOXA9, VAX1, LMX1B, MAFA, HOXA7, HOXD1, POU3F3, CDKN2A, TOX2, DMRT3, FOXC2, HOXB3, BAHD1, SOX6, ONECUT1, FOXC1
Column: srep37393-s5.xlsx-Transcriptional_regulation-Unnamed_24
Caption: Supplementary Table 6

Genes (188): RFX4, CBX8, SOX6, MAFA, TP73, EBF1, TBX4, FOXL2, PCGF1, PROX1, EOMES, VPS25, HES5, NR2F1, BHLHE23, NR5A1, FEZF2, BARHL1, NPAS1, CHD5, FOXH1, FEZF1, ARID3C, SNAPC2, HOXD1, GBX1, LHX2, BARHL2, TFAP2C, NPAS3, GBX2, HOXB2, VGLL2, FLI1, HES3, HOXB3, NKX2-1, EBF3, HOXC12, NR1H2, OTP, VSX2, BARX1, ZNF511, BHLHE22, FOXL1, ATF3, BAHD1, CASZ1, ERG, PHOX2A, FIGLA, POU3F2, LHX8, SALL1, ONECUT3, PITX1, FOXB2, NR5A2, LHX6, FOXF2, INSM2, FOXC1, PDX1, HOXD12, LEF1, HOXA5, NR2F2, HES4, HOXA7, HOXC11, HOXD11, IRF4, HMX3, GSX2, MSX1, OVOL2, RAX, HOXC9, OLIG2, ZFP64, UNCX, GATA4, HMX2, FOXC2, MSC, PRDM14, HOXD3, FOXG1, EN1, HSF4, DMRT2, ONECUT1, TAL1, ZNF653, HOXA3, PRDM16, HOXB9, HOXD10, NEUROD2, BCL11B, SP5, HOXA6, VAX2, GATA6, PRDM12, VAX1, TFAP2A, HOXB13, RORB, GATA5, ZNF536, LBX2, INSM1, HOXD8, EBF2, BARX2, ONECUT2, HOXB6, POU4F1, SOX21, HOXA13, MECOM, MLXIPL, HOXB5, NEUROG2, SOX18, GSC, ASCL1, OVOL1, GATA2, ARX, ZNF512B, TBXT, SIM2, TBX3, FOXD3, SCRT2, NKX6-1, MNX1, CBX2, POU3F1, FOXF1, MSX2, PAX9, POU3F3, MAFB, DMRT1, NEUROG3, POU2F2, FOXQ1, HOXA9, HES2, NKX2-3, EN2, FAM120B, CDKN2A, TBX20, HLX, OTX1, NR2E1, TCF21, VSX1, LMX1B, FOXD2, ESR1, EGR4, SATB2, HOXB8, HOXC8, PRDM13, WT1, TBX15, GATA3, EBF4, PAX5, HOXA11, OLIG3, SOX9, SIM1, TOX2, TBX18, CBX4, FOXB1, HOXD13, EGR2, DMRT3, TWIST1
Column: srep37393-s5.xlsx-Transcriptional_regulation-Unnamed_25
Caption: Supplementary Table 6

Genes (142): NEUROD1, NKX2-3, TP73, ARX, LHX4, FOXE1, RORB, MSC, LBX2, TFAP2A, GATA2, EBF4, ARID3A, HOXA13, WT1, HOXD10, FOXH1, NEUROD2, ZFP64, HOXA6, ZNF512B, SOX9, MSX2, FOXC2, OLIG3, ALX4, EOMES, HES4, HOXC11, KLF14, POU4F1, FOXA1, CDKN2A, VGLL2, ESR1, FOXQ1, OVOL2, PROX1, PRDM13, MAFA, DMRT2, SNAPC2, EN2, SP6, TBX3, PAX7, HOXB6, HOXB9, HOXB13, TBX20, GATA5, ARID3C, CDX2, HOXD9, HOXD3, LHX8, NR1H2, HOXA3, SCRT2, GATA6, ASCL1, GATA4, HSF4, PRDM12, POU2F2, EN1, PAX5, CBX8, HOXB8, PAX9, SALL1, LHX2, RAX, OLIG1, SIM2, FOXG1, OTX1, DMRT3, SOX18, FOXL2, LHX6, BAHD1, NEUROG2, GBX2, MNX1, TCF21, TBX4, FAM120B, DMRT1, PCGF1, TAL1, MLXIPL, OVOL1, LEF1, ERG, SCRT1, ATF3, SOX17, LMX1B, PITX1, FOXB2, CASZ1, TBX2, NR5A1, FOXD2, VPS25, HOXD1, NR5A2, HOXA9, NKX6-1, GATA3, EGR4, PRDM16, HMX3, SIM1, BARX1, FLI1, EGR2, ZFHX4, HOXD13, EBF1, FOXF1, MECOM, UNCX, LHX1, LBX1, HOXC8, VSX1, TCEA2, SATB2, HMX2, BARHL1, LHX5, HOXD8, NR2F1, FOXF2, FOXD3, HOXD11, ONECUT2, TBX15, NHLH2, HNF1B
Column: srep37393-s5.xlsx-Transcriptional_regulation-Unnamed_27
Caption: Supplementary Table 6

Genes (138): MAFA, PRDM16, GATA5, EBF4, MSX2, TBX3, HOXB9, NKX2-3, FOXF2, PROX1, POU4F1, BAHD1, OLIG1, FOXE1, HOXD13, SP6, NEUROD1, NR5A2, GATA6, LHX5, TBX15, NKX6-1, NR2F1, PCGF1, FOXG1, OVOL1, GATA4, SOX9, NEUROG2, HOXB6, GBX2, TBX2, SOX18, HMX2, HOXD3, OLIG3, HOXA9, FOXD2, PAX5, POU2F2, ZFHX4, TBX4, HSF4, FLI1, CBX8, SCRT2, EN1, ASCL1, VGLL2, TBX20, TP73, HOXD8, FOXB2, NR1H2, ZNF512B, DMRT3, GATA2, CDX2, LHX6, TAL1, SIM1, ALX4, FOXF1, HOXA3, ATF3, HMX3, BARX1, ZFP64, LBX1, ONECUT2, HES4, VSX1, FOXL2, WT1, NR5A1, PRDM12, FOXA1, VPS25, MNX1, ERG, PRDM13, FOXC2, CASZ1, SOX17, ARX, EGR2, RAX, HOXD11, EOMES, LHX8, RORB, LHX2, SATB2, NEUROD2, PAX7, PITX1, TFAP2A, UNCX, EGR4, MSC, HOXB13, DMRT2, SNAPC2, BARHL1, PAX9, SALL1, OVOL2, FOXD3, EN2, HOXC11, MECOM, HOXA6, FOXQ1, GATA3, TCEA2, TCF21, MLXIPL, ESR1, FOXH1, HOXA13, SIM2, HOXB8, LBX2, ARID3A, LEF1, ARID3C, HOXD1, OTX1, FAM120B, LMX1B, HOXD9, EBF1, CDKN2A, NHLH2, HOXC8, HOXD10, LHX4, DMRT1
Column: srep37393-s5.xlsx-Transcriptional_regulation-Unnamed_28
Caption: Supplementary Table 6

Genes (73): MAFA, HOXB8, ESR1, MSX1, SALL1, LEF1, CBX4, TP73, LHX4, KLF14, LHX2, GSC, ALX3, CDKN2A, HOXA13, TBX18, GATA6, GBX2, HOXC8, TBX20, OTX1, MNX1, FOXL1, HOXC6, HES4, ATF3, EBF2, TCF21, FOXC2, EGR2, HOXA11, SIM1, HOXD1, HAND2, SP5, EN2, SOX21, HOXC5, HOXD13, HOXB9, ZNF512B, MSC, TAL1, FOXF2, EBF1, FOXD2, PITX1, EN1, SOX2, HOXD8, SP6, VAX2, GATA4, HOXA3, TBX4, CBX8, ERG, PRDM12, CBX2, CDX2, ARID3C, HOXD10, HOXD9, ARID3A, PAX2, HOXB13, MECOM, HOXA6, PRDM16, FOXH1, FOXF1, FOXC1, HOXD3
Column: srep37393-s5.xlsx-Transcriptional_regulation-Unnamed_30
Caption: Supplementary Table 6

Genes (72): HOXD13, FOXC2, FOXF1, ATF3, SP5, PITX1, EBF1, SOX2, ZNF512B, FOXH1, OTX1, HOXB9, HOXA11, PRDM16, MSX1, HOXD9, HOXA6, GBX2, EBF2, HOXC5, HOXD10, ESR1, TP73, LHX4, MSC, ALX3, MECOM, HOXC6, GSC, FOXD2, HAND2, GATA6, CDKN2A, HES4, EN2, HOXD3, CDX2, FOXF2, ARID3A, CBX4, MAFA, TCF21, HOXA13, GATA4, FOXC1, ERG, TBX18, TBX20, TAL1, PRDM12, HOXD1, PAX2, CBX8, HOXB13, MNX1, SIM1, HOXD8, SOX21, HOXB8, VAX2, SP6, LEF1, FOXL1, HOXC8, HOXA3, ARID3C, EGR2, CBX2, EN1, LHX2, TBX4, SALL1
Column: srep37393-s5.xlsx-Transcriptional_regulation-Unnamed_31
Caption: Supplementary Table 6

Genes (182): TFAP2C, TAL1, BARX2, TBX18, ZFP64, TFAP2A, GATA5, BARX1, GBX1, EBF1, TWIST1, ALX4, GATA2, MECOM, HOXC6, FOXL2, HOXB9, BMI1, FLI1, EBF3, PAX7, EBF2, EN2, ONECUT2, POU2F2, FIGLA, FOXH1, BARHL2, ONECUT1, TBX4, ZNF512B, HOXB2, PAX3, POU4F1, ESR1, PDX1, NR2E1, ARX, HOXD13, HOXC12, MSC, POU3F1, LEF1, NPAS3, ATF3, HOXC9, CBX8, GBX2, SOX21, CDKN2A, HMX2, CBX2, EGR2, LHX5, OVOL1, SP5, SOX9, NEUROD1, HOXA5, OLIG2, VAX2, SIM2, FOXL1, PAX5, MSX2, DMRT3, GSX2, MSX1, CDX2, FEZF1, HOXB6, PRDM13, HOXC5, PCGF1, SIM1, TOX2, HES3, BHLHE22, FOXG1, NKX2-3, VSX1, TBX15, ARID3A, SOX2, ZFHX4, RAX, HOXA3, GATA4, ERG, HOXA11, ZNF536, SALL1, IRF4, ARID3C, KLF14, LHX8, MLXIPL, INSM1, HOXD11, HOXC11, OTX1, ZNF511, FOXF2, GSC, CBX4, PAX9, HNF4G, EGR4, TBX2, TBXT, SOX18, TCF21, TBX3, TBX20, ONECUT3, HSF4, SOX17, OLIG3, FOXE1, ATOH1, PHOX2A, VGLL2, OTP, PRDM6, NOTO, DMRT1, SNAPC2, PAX2, ASCL1, VAX1, NKX6-1, HOXA13, NR2F1, NR5A2, TBR1, HOXD3, HOXB3, RFX4, HOXD1, SOX14, FOXQ1, HOXC10, HLX, FEZF2, HOXD12, FOXD2, NEUROD2, POU3F3, OVOL2, LHX2, HES4, HOXC8, FAM120B, LHX1, EN1, FOXB1, FOXD3, SATB2, LHX6, VPS25, FOXB2, POU3F2, PITX1, PAX6, CASZ1, FOXA1, GATA6, HOXB8, MNX1, NR2F2, FOXC2, GATA3, FOXF1, HOXA9, PRDM12, SCRT1, PRDM16, HOXB13, NR1H2, LBX2, FOXI3, NR5A1
Column: srep37393-s5.xlsx-Transcriptional_regulation-Unnamed_33
Caption: Supplementary Table 6

Genes (179): GSX2, DMRT3, NOTO, PDX1, CDKN2A, HOXD12, TBX4, HOXC9, FOXQ1, HOXC10, PCGF1, NKX2-3, BHLHE22, TBX2, HOXD1, HOXB3, FAM120B, HOXC8, RAX, HOXC11, TCF21, OTP, NR2E1, FOXG1, HSF4, PAX6, OTX1, VPS25, SIM1, FOXD3, FIGLA, SP5, FOXB2, VSX1, HES4, ASCL1, GATA3, SATB2, NEUROD1, TFAP2A, EBF2, ALX4, OVOL2, POU3F1, CASZ1, TBX18, MSX2, TOX2, POU3F3, TAL1, PRDM13, OVOL1, ESR1, TBR1, TFAP2C, HOXC5, ONECUT1, PAX9, NR1H2, LBX2, HOXA3, MSX1, NR5A2, ZFHX4, POU3F2, FEZF1, HNF4G, PHOX2A, VGLL2, MECOM, HOXB8, GBX1, NR2F1, HOXA13, HLX, PAX2, HES3, GATA5, PAX5, PRDM6, HOXB13, RFX4, HOXB2, EGR4, ZNF512B, ZNF536, HOXB9, FOXH1, ZNF511, POU4F1, BARX2, FOXA1, HOXA9, SOX18, BARX1, DMRT1, HOXA5, VAX1, EGR2, EN1, FOXE1, SALL1, LEF1, TBX3, ARX, FOXL2, HOXD13, EN2, NPAS3, BMI1, MSC, SIM2, CBX8, SOX9, PAX3, ARID3A, HOXA11, OLIG2, LHX2, HMX2, HOXC6, CBX2, ERG, FOXC2, ONECUT3, FOXF2, VAX2, MLXIPL, SOX17, HOXB6, ATOH1, GSC, FOXL1, HOXD3, GATA6, SNAPC2, FOXB1, SOX2, NEUROD2, GATA2, SOX14, GATA4, IRF4, TWIST1, FOXD2, LHX5, HOXD11, PRDM12, NR5A1, MNX1, FEZF2, ZFP64, TBXT, LHX8, EBF3, TBX20, ARID3C, CBX4, NR2F2, FOXI3, ATF3, PAX7, HOXC12, ONECUT2, LHX6, POU2F2, FLI1, CDX2, EBF1, NKX6-1, BARHL2, FOXF1, PITX1, GBX2, OLIG3, INSM1, PRDM16, TBX15, SOX21
Column: srep37393-s5.xlsx-Transcriptional_regulation-Unnamed_34
Caption: Supplementary Table 6

Paper: PMC5120258 (part 7 of 11)
